Paper: PMC9927364 (part 2 of 2)
Source: Rummagene, which extracts columns of genes from supplementary tables. Genes are given as human symbols even where the study used another organism, and not in the table's order.

Column: spectrum.04932-22-s0002.xlsx-cluster6-Unnamed_0
Genes (503): DAD1, RPL36A-HNRNPH2, BDH1, LIPH, EIF2D, MTMR2, RPS10-NUDT3, MYH10, MEF2C, PRMT2IP, LIN52, SNX6, MAPKAP1, HMX2, GPR160, REC8, RPAP1, HARS1, CIBAR1, EIF3F, RPS3, ACAT1, CARM1, PRPF6, B4GALT2, PSMB4, SRP54, DCTN3, TIAM2, RAB38, HDAC3, NUDT2, PODXL2, PPA2, ABI3, RPL19, KIFBP, PCYT2, CTR9, SARM1, CASP3, EEF1G, RSPRY1, FCER2, CNOT6, RPS23, KTI12, RPS3A, RPL3, FN3KRP, HNRNPUL2, PDS5B, QDPR, PLS3, ZNG1B, FADS2, ERG28, RPS18, SNX17, CCDC25, PDLIM1, JTB, LYPD6B, PIP5K1B, PMM2, HDHD3, ENDOG, STYXL1, SNX25, IFT25, KIFAP3, HIGD2A, VCP, AGPAT5, WSB2, CPNE7, NUDT19, NSDHL, EEF1AKMT1, MRPL41, RRAS2, PISD, RPS13, GPR55, ARPC1B, KRT7, CPOX, SSR3, ARL6IP4, MPST, CCDC28B, RPS8, MTG2, ZFAT, TWSG1, CPAP, ALDH4A1, ACTG1, RPS17, EIF3H, MVK, ECD, ERP44, E2F4, PTP4A3, GTF3C3, C12orf57, STK38L, RPL31, DEAF1, IMMT, CBX1, WDR1, RARS1, ZDHHC12, BIVM, WRAP73, ST7, NCALD, ENC1, RPL41, MCRIP2, UQCR11, CWC27, EIF3M, PGLS, MRPL57, TXLNA, ALDH1B1, RCN1, ARHGDIA, NRSN2, COPE, PEDS1-UBE2V1, RPS15, MRPL33, TRAM2, NDUFV3, ATP2C1, RPL35, EIF3E, PPP1R14B, TCTN3, SPCS1, MORF4L1, BST2, SIL1, TFB1M, ACAA2, FIP1L1, PEX10, CDK8, RMND1, MEMO1, SLC39A8, CLIC6, HPDL, RPS28, AACS, THAP4, ENTPD2, BNIP1, TDP1, STAMBPL1, UVRAG, FBXL19, DNAJC14, RPL24, NT5DC2, LSM1, RPL18A, MRPL53, UBE2V1, TESC, HSDL2, ENY2, ABRACL, HDGFL3, RPS2, PPP1R7, TMSB4X, COCH, NAPSA, HIBCH, TMEM69, RPS4X, CCDC167, TERF2IP, ELK1, PPP2R1A, ME1, PEX2, P3H2, VPS29, IDH3G, TESPA1, TP53, RPS14, OSBPL9, TNFRSF19, CCDC74A, ACTB, PLIN3, MFF, NACC1, EIF3L, FNTA, SAMD10, ETFA, MRPS31, ZHX1, SND1, ZFP57, TOR1A, TLR10, UROS, BEX3, NETO2, DCPS, LTA, ARID1B, TRAPPC5, EIF4B, COA8, SORD, PABPC4, MAP4K1, SF3B5, RPL30, UCHL1, UBL7, RPL6, RPL23A, GTF2E2, ATP5F1E, SDHC, SMARCA2, HPF1, CAPZB, CALR, RPL14, DTD1, DDOST, ITGB7, TLK1, ARFRP1, TNPO3, MAP4, KCTD10, SPATC1L, CAPN1, LAPTM4B, SPN, TPM4, FUT8, UXS1, FOCAD, BCAR1, DMKN, HADHB, COX16, MNAT1, RACK1, BMP4, HSPA4L, VTI1B, BATF, CUEDC2, TTF2, VDAC3, PSMA6, HECW2, RPS10, AP1M1, SACS, SUCLG2, ARL2, COX4I1, RPS5, MTERF4, EVC, MRPL9, PEG10, AP3M2, FUNDC2, FUCA1, QPCTL, SCIMP, PPFIBP1, DHCR24, GPR15, RPL7A, SLC12A8, BMS1, CMPK1, FAM169A, CYBRD1, RPL36, PFN1, RPLP0, FDPS, SPAG7, SLC35A4, RSU1, UFC1, MMS19, NDUFS5, RPLP2, LYPLA2, ARPC5, NPRL3, PSPC1, KXD1, CCL17, ROBO1, STT3B, UST, ATPAF1, RPS20, NEDD8, HMX3, PPIB, RPL22L1, RPS6, PARM1, TPRG1, MGST2, AP3D1, RPS25, INTS3, LMO7, SPCS2, PITRM1, PIP5K1A, RPS15A, COX7A2L, PRELID3B, E2F7, TUBA8, ACO2, RPS12, TEAD4, ZNF512B, DCTN2, ARCN1, CLPP, POMP, TBC1D30, ATOX1, KYAT3, NME4, MYCBP, MRPL39, MAGED1, L1TD1, SCP2, NBDY, DYNC1I2, DHX8, TP53I3, STK26, MAP2K6, SLC25A44, FAH, COPB2, RPL4, ENOSF1, HADHA, RPL10A, PTPN9, RPL27, RHOA, RPL12, TLE5, FUCA2, TAF10, EEF1A1, FBXO46, BSG, MDH2, MRI1, PINLYP, CTSC, GLT8D1, RMDN1, MAGT1, SEC23IP, RETSAT, ADGRG5, HYLS1, C8orf76, SDC1, DST, LGALS14, CCDC61, PAXIP1, IRF4, AP1S1, CORO1A, TIGAR, METTL8, BRK1, TXN2, FRMD4A, EEF2, VWA8, GMDS, RIOX1, PARN, ABCC4, MICOS13, MED24, GSDME, RPL7, PDPR, OXTR, CINP, TMOD1, SLC9B2, COPB1, HDLBP, AP1B1, RPL27A, INTS12, SCAMP3, SNX4, TNFRSF17, UGDH, TPM2, GSKIP, ZNF282, TNFRSF8, MIIP, DMPK, DCAKD, RPL13A, LAMTOR2, CD226, POLB, RPSA, SLC30A9, PIGS, NDUFA6, NOB1, FIS1, CMC4, RPLP1, RPS9, FDFT1, ECHS1, DCTN5, DECR1, TMEM41A, ANXA7, ACOT2, PLPBP, COX8A, SLC9A7, RPL15, SMCO4, BCL2L10, AICDA, PBX3, PSME2, SZRD1, ESD, COMMD1, HIC1, TRIP6, NRCAM, MTDH, OXA1L, RPS21, CCR10, ADK, CCNE1, AGFG2, MIPEP, RPL23, LOXL3, GORASP2, IDH1, HIGD1A, C19orf53, NDE1, OTUB1, KCNMA1, DCTD, PEX11B, SCFD1, RPL29, RPL22, SUB1, GPN2, PCK2, BCAS4, PPFIBP2, TMEM126A, PACC1, PRKCB, SGCE, TNFSF11, PEX26

Column: spectrum.04932-22-s0002.xlsx-cluster7-Unnamed_0
Genes (342): ATP6V0E1, VASP, CTNNA1, HLA-DQB2, CBFA2T3, PDXK, HLA-DRA, PTPN1, CANT1, WDSUB1, ZNF580, AFTPH, SH3YL1, HECTD3, SLC66A2, GRAMD1A, TNFRSF10B, MOB3A, STRADA, FAM50B, HTATIP2, ACSL4, MX1, CD82, TMEM120B, SLAMF7, NFKBIE, TCEAL1, PCBP4, SLC41A2, DUSP5, IRF5, GLB1, DUSP22, CDC42BPB, HVCN1, DDB2, EIF4EBP1, KRCC1, RAB5B, CNR2, CAMK1D, TIPE1, TRPT1, CDKN1A, PNMA1, TRIM6-TRIM34, C11orf68, PLOD3, IGBP1, RINL, WIPI2, WDR91, ORAI1, NRBP1, TMEM35B, CCM2, PIGL, DENND11, PI4KB, ADO, RPS11, GMFG, MVP, M6PR, STK25, PANX1, JAK3, TDRD7, CD58, LMNA, TAX1BP3, REPIN1, DRAM2, NADSYN1, WBP4, CD164, STX16, RAB21, BAX, ADPRS, APOBEC3C, SMPD1, DHPS, UCKL1, P4HTM, RHOF, SH3KBP1, PFKL, GOLGA4, CD151, CHFR, TMOD3, PPP1R16B, MGMT, PGAP6, PPP1R21, BORCS6, ZNF358, LSM14B, ORAI3, ATRX, GOLGA5, JADE3, LYN, ALKBH6, NMI, SPATA20, MYO1G, UFM1, TRIP12, EDF1, ALPK1, SHOC2, SMARCAL1, SNRPN, PAOX, NUCB1, LACTB, PRICKLE3, ANXA4, USP4, IL15RA, SRSF4, ERICH1, LITAF, PACSIN2, SECISBP2L, GPR132, NCKAP1L, MAN2B1, ITPK1, DALRD3, ETFRF1, CHPT1, GPALPP1, BCL10, GYPC, HPS1, SH3BGRL, PPP1R9B, ZNF513, UBXN4, HMGN4, DNMT3A, ANO9, METTL25B, PML, VPS39, SYT11, STK17A, UBXN1, TRIP10, CLIC1, PACS1, ARHGAP1, RNF6, SAV1, ACSS1, GNB2, LAPTM5, CORO1C, RUNDC1, APOBEC3G, MOB3C, SH3GLB1, MYL5, GOLM2, TES, CXCR3, PPOX, VPS37B, CYSTM1, OCIAD2, NKAP, PSMB9, TRIM34, NDEL1, HDAC10, AKIRIN2, RASSF3, GNAS, NFE2L1, CDYL, TNIP1, BCL7C, PRKCSH, MTMR14, ARF5, MAML2, SPRYD3, NAGK, RTL8C, TSPAN33, ANGPTL6, PARP4, CBR1, DMAP1, ZDHHC8, HSPB1, RNPEP, MGST3, NRROS, PIP5K1C, MYH9, SP100, GLRX, UNC119, PYCARD, EFCAB14, GATAD1, SYNGR2, GPX4, TAPBPL, HLA-DQA2, TMEM219, HIVEP1, FBXW5, CTNND1, PIK3CD, NFKB1, MAP4K2, TNFAIP8, NEIL2, SKAP2, NR1H2, SNX29, VAV2, TCFL5, GNG10, LIMK1, ARMCX6, TMC6, ECHDC2, SCAMP2, TMUB1, VRK3, RNF31, MAGED2, TAP1, DTX2, INPP1, LIMD1, DENND1C, APOBEC3F, ACADS, CREB3, RAB13, RAB4A, FHOD1, ATN1, TFCP2, MOV10, BOLA1, PLXNC1, STAT1, ZNF880, CCDC22, ZSWIM4, APOBEC3D, GID8, GLMP, PIK3C3, EHD1, NFKB2, TMEM42, MBD1, PLPP5, FBXW4, EFR3A, MDFIC, TRIM5, NOP53, CTSH, SLC35B2, TIPARP, VCF1, ACAP1, MITD1, CPNE3, SYNE3, ZNF318, RAB2B, SELENOM, EPS15L1, SLAIN2, FERMT3, SMIM3, TSPO, RASAL3, CYTH1, GPR157, H2AJ, TIPE2, MON1B, SNURF, MPG, WDR55, RPL28, AHCYL1, SLC12A4, PRAF2, SEMA7A, CARS1, CTSZ, ZNF32, MICALL1, FMNL3, MAPK1IP1L, ACTA2, SIPA1L3, EEF1D, POLL, HECTD4, TSTD1, SGSM3, RNF216, SLC75A1, PHLDB3, BMPR2, EDEM1, IFITM1, STAT5A, ARAF, VPS26C, MAN2C1, ZDHHC24, DPM3, ADNP2, DBNL, RGS10, TNIP2, ARMH3, ADPRH, ATP11A, UGCG, MYL12B, RNF113A, GCC1, DHRS1, NCF1, DLGAP4

Column: spectrum.04932-22-s0002.xlsx-cluster8-Unnamed_0
Genes (823): CEBPD, FLOT1, SP2, GSAP, DPYD, C1orf162, ZNF394, MARCO, FOXO4, DLG4, KYNU, IRAK3, GPCPD1, IGSF6, MAX, FNDC3B, CAVIN2, PPARD, RGS2, RELCH, RC3H2, PPBP, STAT4, HSPA1B, ABCB1, CCL3L3, RICTOR, MILR1, PXN, CCDC107, ZEB2, HLA-DQB1, MXI1, SIGIRR, PLD2, CASP8, KMT2A, FYB1, LILRB2, FLNB, ADD3, CD3E, FCN1, FCER1A, TNRC6C, PAN3, CST3, MED15, KBTBD2, BEST1, GSN, GBP5, APBB3, CLK1, PPDPF, AOAH, BAZ2B, ARRB2, INSIG1, TRAPPC11, C19orf38, TNFSF13B, SAT2, SNAPC1, SAMHD1, GLIPR1, GZMM, INPP4A, EHBP1L1, ICAM5, CPQ, RBMS1, RASSF1, PTTG1IP, HELZ, ATP2B1, CXCR4, FBXO38, TAOK1, FPR1, SEMA4B, MYOF, CD2, OSM, COG5, IER3, RIPK1, SLA2, BTN2A1, TNFRSF1B, ADAM28, ZNF710, PPM1F, AUH, C1GALT1, GRAMD4, S100A12, NUAK2, GP1BB, FOS, PILRB, FN1, MAP3K7CL, SENP7, PTPN12, ANTXR2, TBKBP1, CD4, CSRNP1, PTGER2, SGSM2, PNRC1, BRWD3, CARD16, TSHZ1, TSPAN14, SERINC1, NPC1, MT2A, SLC2A4RG, ABHD16A, CPD, CCL4L2, ZBTB22, ITCH, ANPEP, SAT1, HAVCR2, PIK3CB, SH2D2A, KLRB1, TXK, TIMP1, HIF1A, BLTP1, CD247, WDR45, FLNA, FGL2, SACM1L, PRPF38B, MSL1, SLFN12L, TUT7, RNF19B, B3GAT1, KIF21B, P4HA1, ROCK1, TARP, SECTM1, TTYH2, KLF6, RPTOR, CX3CR1, APMAP, RYK, DNAJB1, ZNF333, FYN, CALHM6, LGALS2, HBA2, ALOX5, BTG2, CXCL2, ITGAX, NCOA1, TNS1, DMXL2, PITPNC1, GPR183, USP28, TRAF5, ARRDC3, OS9, ZNF335, DNAJA4, CASP1, PCNX1, COL23A1, PRMT2, LST1, GLG1, ACCS, CDA, JUN, H3C10, WIPF1, SPSB3, UHRF2, CD14, LLGL2, NIPBL, FAM8A1, GBP1, C11orf21, GNAQ, H3-3B, SBF2, BIN2, LYST, LPIN2, SGK1, LYZ, GIMAP4, DGKD, SLAMF6, MGAT4A, DYNLT1, MNMIP1, DOCK4, IL10RA, ARAP2, PHF10, ZDHHC20, RIPK2, CLIC3, CLIP4, CMIP, RALGDS, MBD6, HK2, ENGASE, LRRC25, PTBP3, MT1X, TCP11L2, IL18BP, APOL6, ACKR3, RGS9, SLC2A1, ADAM8, IPMK, CFP, ZNF211, HDC, MED12, CYTH4, UBE2F, MBOAT7, ZNF808, HSPA6, OTUD1, CD96, HDAC4, GPRIN3, TNRC18, HSD17B4, PIGA, PTPRA, GBP2, HCK, DHRS3, PTGER4, MBP, UTRN, ADGRE2, TENT5A, ERO1A, STAT5B, TFE3, NXF1, CERK, SGPL1, APAF1, DGKZ, METRNL, SPP1, EPB41L3, EREG, TGFBR3, YPEL4, CSF2RB, NECTIN2, SLAMF9, EVI2A, SH3BGRL3, CCL24, CBX4, TXNIP, ULK1, PTPRJ, S1PR1, ARRB1, PIK3R5, TREM1, ADRB2, VAMP4, ZYX, CRBN, ZMYND11, BRD3, TLR2, TBXAS1, ARHGEF3, MAF, KDM7A, MXRA7, PHF21A, GZMA, CLN3, R3HDM2, GIMAP1-GIMAP5, ADSS1, TNFRSF1A, SYTL3, THBS1, KLF11, RHBDD2, PECAM1, MPEG1, ETV3, IL13RA1, GZMB, EGR1, FCGR2B, NOD2, RIN2, RLF, NKTR, RCOR3, PPM1M, GPI, SSBP3, DIP2A, MYO1F, PSTPIP1, MS4A14, ARHGAP26, TTC38, DBP, PPP2R5C, TRERF1, SLC11A1, FGFR1OP2, KIR2DL1, APOBR, ADGRG1, ZAP70, ATP10D, ANO8, FCGR2A, AXIN1, HOXB2, SPON2, PER1, GIGYF1, PHC2, EPB41, FCRL6, RNF166, TNFSF10, PRDM1, TBC1D2B, NDRG1, INAFM2, CD9, DENND3, CD93, MAFB, ANKRD13D, AGTPBP1, ARHGAP4, IL3RA, IER2, SLK, MCTP2, SLC25A37, PICALM, VCAN, CAMTA2, SOD2, CEMIP2, H2AC25, CXCL10, ATP2B4, SNX18, DNAJC1, SIGLEC7, NR4A2, PTPRE, SEMA6B, SYNE1, ENG, DUSP6, GNG2, CAST, UBXN2B, ADGRE5, LEPROTL1, SLC25A19, NCOA2, MON2, BCKDK, PRKAG2, DAPP1, AQP9, SAMD3, XRN1, RNF145, CDKN2D, RNF38, IL1RAP, LGR6, EMP3, PRKAR1A, TBC1D8, HIP1, MIMS2, CD300E, ETV6, GNA15, SIGLEC9, HBEGF, CTSW, ACRBP, VCL, CCNL1, BTN3A1, SH2D1B, DOK2, AUTS2, PRKCQ, RASGRP1, HOPX, CHSY1, CITED2, ARHGAP27, MAN2A2, AKAP10, ABHD17A, PRPF3, ITGAM, NR4A1, CNOT8, IL1R1, KCTD12, RYBP, DTHD1, FBP1, CSF1R, AGO4, NRGN, TMEM71, DOCK10, SMURF2, NCAM1, VPS26B, RASA3, GAB3, TCF25, PLEKHA1, MANBA, GBP3, PRKCH, ITK, NFAM1, CEP78, GPR171, NDST2, IFNGR2, NR2C2, SLA, TYROBP, SLC25A28, ARHGEF1, MEGF9, TCP11L1, PLEKHG3, NFKBIZ, IFI30, ST8SIA4, PYHIN1, FHIP1B, IKZF1, KLRC4-KLRK1, KDM3B, LAIR1, SELPLG, SIK1, KIFC3, PRKACB, F13A1, CCNG2, ERCC5, ANXA1, STOM, RAB32, PLXND1, CTBP2, GNS, MATK, CRLF2, CDCP1, CD300LB, SPPL2A, IL1B, SATB1, CSTA, S100A10, FPR3, ANGPTL4, CD36, PLPPR2, GYS1, NPIPB15, ADCY7, TBX21, MCL1, SRSF5, TIA1, UBXN11, WAS, UPP1, LILRB1, SMCHD1, BTG1, RAB37, SLC26A6, NCR1, TMEM51, ATG7, GPR174, FOSB, CD6, KLF4, KLRG1, NFXL1, EEIG2, CCSAP, OSBPL5, OSCAR, VMO1, S100A9, GLIPR2, TSPOAP1, AKNA, NAMPT, ETS1, PF4, CLEC4E, POR, CXorf65, PMP22, DAPK2, ALDH3B1, KCNA3, TET2, ATXN7, TC2N, PIK3R1, CCL5, AZI2, ARL4C, ST3GAL4, WDR37, PRNP, ARHGAP9, ZBTB48, CD244, RGS18, LRP1, TRNAU1AP, ATOSB, CALHM2, TRIM8, G0S2, STXBP3, KAT6A, KIR2DL3, ZMYND15, HBB, ZFP36L2, RAB24, AKAP9, CD86, RASGRP4, STK4, OGA, HERC1, LILRB3, IL7R, TKTL1, GATA3, MLKL, S1PR5, GK5, ID2, PKD2, GPR65, GAA, ZNF441, HACD4, KLRC2, PRR5L, ITPRID2, NMUR1, ITGB1, GAPT, PTPRC, CLEC5A, CD300A, EMD, NIBAN2, CCDC88C, FLT1, TYMP, SLC38A2, LPAR6, ADGRG3, SLC44A1, GIMAP1, IRF1, AGER, EIF1, IQGAP2, GLTP, GIMAP7, GNPTAB, MOSPD2, EXOC1, CD8A, ARID2, SLC25A29, GNLY, NABP1, YPEL1, PPFIA1, GCSAML, PARP8, USP15, HIPK1, EPG5, CSF3R, SLC27A3, PTGDS, PSAP, PIAS1, ADAMTSL4, ABR, TUBGCP2, ZFP36, NBR1, CDC42SE1, PNPLA2, NOL4L, DOCK5, PTPN4, ADAM10, ESYT2, NKG7, IL18RAP, PTGS2, JUNB, SWT1, KLF2, NFKBIA, ITGB2, C9orf72, SYNE2, C5AR1, TPST2, PHF12, ATM, PTPN22, IVNS1ABP, MMP19, IFFO1, LCP2, EAF1, WDFY2, IL1A, DUSP1, CD69, MACROH2A1, LBH, TGFBI, EOMES, SAMSN1, KIDINS220, TAGAP, CD3D, SLC37A2, B3GNT5, CBFA2T2, PSTPIP2, GATAD2B, SERPINA1, SORL1, SPOCK2, SELENOW, PHF2, HENMT1, CISH, RGL2, PID1, STK38, TMEM268, PYGL, SULF2, GALC, HSD17B11, LDB3, CLEC2B, VEGFA, GPNMB, BIVM-ERCC5, PLA2G6, PDE4D, PDE2A, SNRK, ERN1, FBXL5, EFHD2, HBA1, MPP1, ADAM9, KLRK1, PBX2, RELT, FAM13A, VPS9D1, NHERF1, DGKQ, GK, SAP25, PIP4K2A, PDE3B, GNG11, ABHD2, GBP4, ACTN1, KLRF1, TIGIT, KLRC3, HLX, FOSL2, PRF1, GIMAP5, PLAAT4, KLRD1, CLEC7A, SOCS3, P2RX7, UBR2, ATP8A1, MICA, GFI1, CD47, HSPA1A, CXCL3, EGLN3, CAPN2, RHOB, ZNF331, FEM1C, XCL2, SYTL2, DENND5A, VSIR, JAML, BMAL1, DDX6, SOCS2, SLC43A2, BTN3A2, SLC4A7, CTDSP1, F2R, DGKA, EMILIN2, ABCA2, GZMH, TMEM120A, VAMP2, GPAT4, CST7, ZNF600, SFXN3, FCGR3A, CCNY, CD163, GLUL, FMR1, ANKRD44, RNF44, GAB2, H2BC21, THBD, SUN2, YTHDC1, RBL2, GABARAPL1, LIPN, CLC, NFIL3, SPATA13, CLU, AIF1, ADHFE1, FCER1G, BNIP3L, RXRA, NLRP3, CSF2RA, FMNL1, CD7, PHLDA1, FCAR, FGFBP2, ZDHHC7, CYRIB, OLR1, KLRC4, HGSNAT, ZMYM2, S100A8, ARID4B, SLC2A3, CXCL16, HLA-DRB5

Column: spectrum.04932-22-s0002.xlsx-cluster9-Unnamed_0
Genes (732): CYBB, CSNK1D, ANKRD11, PLP2, MED13L, CIC, PPP2R2D, MXD1, RAB31, GPBP1L1, PILRA, FAM193A, SRC, ST6GALNAC6, EGR3, BOD1L1, CTDSP2, ZNF655, FYRD1, CEP120, NUMB, TAB2, ZNF266, ADAP2, ARL8A, NPIPB5, DPEP2, CENPT, PIK3AP1, LMO2, HECA, CLASRP, ZNF219, THRA, CXCL1, ZNF841, CREBBP, PPP1R15A, HLA-DQA1, PTAFR, CALCOCO2, PLXNB2, SLC25A42, FZR1, ACTN4, ANKZF1, GATA2, CCDC159, MAP7D1, BEX4, PLAUR, SMAD7, ZNF385A, TRAF3IP3, RNF146, L3MBTL3, MACF1, TOR1AIP1, USP8, ADIPOR1, IFITM2, PDE4A, NRP1, MAPK1, NAB2, PDLIM2, MAPK3, CCDC92, LNPEP, AKT3, SP3, RAB34, TTLL3, IL16, RNFT1, ZFAND5, ZNF143, SLC66A3, MGAT1, RSRP1, SLC6A8, CEBPA, RELA, TTC14, PATL2, ZBTB7A, PARP6, CROCC, ALOX5AP, SPNS1, KAT7, PRKX, TNFRSF10D, ARID5B, GNA13, NCOR1, RSF1, ANKRD12, EVL, NLRP1, CCDC93, BBX, RSRC2, RAB6A, SHKBP1, ELF4, ARHGEF2, ARNT, IL4I1, SRPK2, ARRDC4, DOCK8, JMJD7-PLA2G4B, ARHGEF11, VASH1, GRIPAP1, NBPF9, UTY, MTSS1, CIB1, CTSD, SRRM2, PLIN2, FLII, GDI1, BCL9L, HERC3, BHLHE40, WDR26, TMEM179B, PLA2G4B, TNFSF12, BRD2, RAPGEF1, ASAP1, MYADM, CALCOCO1, FNIP1, ZSWIM6, LGALS8, WASHC2C, ABCD1, RAB5C, PRXL2C, NCF2, VPS37C, ZNF217, PPP1R3B, FBRSL1, STAT6, ATP6AP1, ZFP90, DDAH2, GPR68, MAP3K11, NBPF11, RHOQ, CRTC2, ST3GAL5, CHD2, NPHP3, PADI2, AGAP3, ADM, UBL3, TP53I13, SIGLEC14, DYRK1A, LEPROT, IRF3, FAM219B, ZBTB4, NFATC2, NQO2, RNF149, CD99, TGFBR2, MUSTN1, ASH1L, ZBTB17, ARID4A, SDCBP, PLCB2, ZKSCAN1, MAU2, P2RX4, TNRC6B, TSPAN32, LRCH4, COG1, JMJD6, SHC1, YJU2B, TSPYL2, FYCO1, SIRT2, APOL3, HCAR3, ZFYVE16, PXK, LRRFIP1, BSDC1, CTSA, ZNF506, GIT2, DDX17, WBP2, SYNRG, TMEM63A, UBA7, FHIP2B, AKAP17A, HIVEP2, MAP3K2, TEPSIN, CDK9, DNM2, CRELD1, SARAF, AKAP8L, MBNL1, MORC3, STX4, PIK3IP1, INPPL1, ATG2A, PELI3, JMJD7, HLA-E, SYNGR1, HLA-B, JARID2, CFD, ZNF395, MTURN, PTPRO, PSEN1, CTBS, KAT2B, HCAR2, HGS, HK3, CXCL8, S100A6, SOS2, HDAC6, BRD10, VIM, MINK1, ATP6V0C, ARHGEF40, CREBRF, SERPINB1, TMEM63B, DAZAP2, FAM193B, GGA1, CCR1, MLLT6, TGFB1, WDTC1, BMI1, GALNT3, KCNAB2, IL6R, ZNF44, PPP3CC, CCPG1, CCNI, GPR137B, SSH2, ADPGK, CYTIP, ABTB1, CLK4, CASP4, ILK, MIB2, JMJD1C, GAS7, KLF10, FCHSD1, PLA2G7, ZRSR2, TBL1X, SLC44A2, LAT, ZFP36L1, RIN3, PLAC8, ZBTB18, CHST11, SMARCC2, KDM4C, IQSEC1, MED23, JAZF1, RNF13, SLC31A2, DYNC2I1, RGCC, PLXNA3, MAFF, RGL4, ZBP1, SIRPA, NFE2L2, LILRB4, ARHGAP45, ZMIZ1, SPEN, TRIOBP, ARHGAP30, FHL3, TLE4, HCST, FXYD5, CD44, SLC39A13, N4BP2L2, FAM131A, HOMER3, CHST15, CCRL2, WBP1L, KDM5D, COMMD3-BMI1, TGIF1, TESK2, PNISR, SLC8B1, NOTCH2, ITM2B, SLC16A5, CNOT6L, APOL2, SPI1, DUSP3, ZZEF1, KDM2A, DENND4B, GTPBP2, CEBPB, MARK2, SPG11, OGFRL1, HPCAL1, WHAMM, TMEM127, ITPRIP, DCAF5, ELF1, CDC42EP1, SYTL1, KCNC3, IL17RA, RGS19, EMP1, CHMP1B, MTCH1, RASA2, FTH1, INPP5D, ZNF83, FBXO34, PRR14, TMUB2, NOD1, SLC26A11, ATP11B, ITGA5, IDS, ALAD, CCSER2, WIPF2, TAOK3, ADD1, WSB1, TMEM91, SCARB2, RAB20, ZMAT1, QSOX1, OFD1, EML3, PLEKHG2, AMT, MADD, AVPI1, FCRL1, ZNF224, PDE4B, RMC1, AFF4, RBM5, GRK3, ANXA2, YPEL2, R3HDM4, CGAS, USF1, MYLIP, RIT1, MEF2D, ZNF160, HBP1, GPR108, YPEL3, MAST3, STARD3, CARD8, DAGLB, TMEM50A, NPL, RPS6KA3, TRIM52, PDLIM7, ATF6B, TBC1D9, SNX1, TRIM38, BCL3, BRI3, FOXJ2, FGR, CLIP1, RNF130, AKAP13, OSTF1, PEA15, HS1BP3, KMT2B, CYP2S1, CSNK1G2, RNF135, KMT2C, SDC2, TTYH3, B2M, WHRN, MYO15B, CCDC174, FNBP4, NPTN, ARHGAP25, SLFN11, KMT2D, VPS13C, ZMIZ2, PHF1, HOOK3, DDIT3, FCGRT, ATP6V1B2, PSD4, DENND4C, HERPUD2, USP25, FURIN, DYRK1B, ABCA1, SERPING1, RAB11FIP1, DDX60L, CYBA, ZNF430, VPS28, NISCH, B3GALT4, ITIH4, OGFR, RALA, TMBIM1, KDM4B, IDO1, KANSL1, AGPAT4, CHD1, ARRDC2, EVI2B, LEMD2, MTF1, RNF24, KDM5B, CAMK1, GARRE1, NARF, LFNG, HDAC5, GSTK1, ATG16L2, EML4, TLR1, TRIM25, RP2, MAP3K1, EP300, LMBRD1, FGD3, RAB8B, PLEC, RRAS, CAPRIN2, TMEM273, NRIP1, JUND, SH3BP2, SH3BP1, AGO1, STX10, SEMA4D, SQOR, MKRN1, GPR146, RAP1B, CYRIA, GABBR1, RNF111, CEP95, GMIP, TBC1D10C, NATD1, TBC1D9B, USPL1, PPP1R15B, CA2, PLCD1, METTL9, SERTAD3, TESK1, CTSS, PPP1R11, JAK1, KMT2E, MIDN, HPS3, ZFAND2A, FLT3LG, ZSWIM8, GABARAP, PLEKHA2, GRB2, UTS2, BRD4, ZBTB1, NOTCH1, LCAT, SKI, ARIH1, RASSF7, P2RX1, RNF213, TMEM106A, ZER1, MS4A7, GNPTG, LATS2, GALM, STAT2, LTBR, S100A11, PHYKPL, RUNX2, ADA2, H1-10, CLMB, LMBR1L, PCMTD1, TMEM43, CD300C, PCGF3, PWWP2B, USP9Y, TAB3, MECP2, TANK, ARHGEF6, TIMP2, STXBP2, NUMA1, TRIB1, TSSK3, ZC3H12A, CSGALNACT2, APPL2, PGGHG, PTGS1, LAPTM4A, CASP10, EMSY, MAML1, RHBDF2, TFEC, RUNX1, RESF1, EEPD1, ITGAL, TSC22D4, QKI, GOLGA1, PRDM2, DGAT1, ANXA2R, RREB1, MAP1LC3B, SLC25A24, MAP3K3, STMN3, WTAP, CD68, SERPINB8, SMOX, CARD19, BAZ2A, TBC1D20, RASGRP2, XYLT1, GDPD3, PATL1, USP24, PARVG, LIMS1, MARF1, SCAF11, RIPK3, MAPK13, ANKHD1-EIF4EBP3, TLN1, INF2, BCL2A1, ACVR1, CD84, BTN2A2, GAPVD1, CIMAP1B, LIN37, CD63, CEP170, EZH1, CD37, NPC2, STK10, TCIRG1, LRRC8C, SLC27A1, CENATAC, ZBTB25, RASSF2, PPP1R18, SP140L, TNKS2, DEDD2, ING4, KLF9, RUFY1, ARAP1, MAPK8IP3, AHNAK, VPS11, SDC4, IL6ST, NPRL2, GCC2, PLEKHO2, PTGIR, VEZF1, NSD3, TRIM33, YPEL5, GSDMB, VAV3, SERPINB6, CHKB, MTMR3, MYO9B, MCOLN1, YY1AP1, KDM5A, CD109, KDM6B, BTN3A3, GRINA, ENTPD4, RNASE6, LENG8, LZTS2, LPCAT1, POLM, ZBTB7B, FKBP15, NUPR1, NBPF10, LMF2, AK1, CCR5, CTSB, TOM1, FGFRL1, ITSN2, SLC11A2, DAB2, TMEM94, SZT2, PI4K2A, TPP1, SIPA1, DOCK11, STRIP1, SP1, FLI1, STARD5, USF2, CD5, DEDD, ZNF524, COXFA4L3, ATXN1, ST3GAL1, ANKMY2, ABHD15, PFKFB3, PDPK1, ATG14, ALDH2, C16orf54, FAM53B, BACH1, CTC1, SERPINE1, FAM78A, AGPAT2, BAG3
